Source: Rummagene, which extracts columns of genes from supplementary tables. Genes are given as human symbols even where the study used another organism, and not in the table's order.

Genes (88): ACER2, ACTA2, AEN, AK2, ANKRD34B, APOBEC3H, ASCC3, ASTN2, BAX, BBC3, BNIP3, BTG3, CCNG1, CCT6B, CD70, CDC50A, CDNF, CFAP96, CIART, CLMB, DAGLA, DCP1B, DDB2, DENND2D, DRAM1, DUSP3, DYM, E2F7, EFCAB3, FABP5, FBXO22, FCN1, FDXR, GADD45A, GPER1, GPI, HDHD5, HK2, ID1, IGFBP2, LIG1, MAMDC4, MDM2, MYC, NDRG1, NDUFAF8, NUDT15, ODAD3, OR52N4, PAPPA, PCNA, PFKFB3, PFKP, PHLDA3, PHPT1, POLH, PPM1D, PPP1R3G, RAB7B, RIN1, RPS19, RPS27L, RPS29, S100A6, SAC3D1, SAP30, SCAMP5, SDK2, SESN1, SLC2A1, SLC60A1, STARD4, TIGAR, TMPRSS7, TNFRSF10B, TNFRSF11A, TNFSF4, TNFSF8, TNFSF9, TRIAP1, TRIM22, TTC39C, VGLL4, VWCE, WDR54, XPC, ZMAT3, ZNF79
Column: 12920_2015_97_MOESM5_ESM.xls-0Gy-AD-LDR-Unnamed_8
Caption: the rate of exposure, with 90 % accuracy using Diagonal Linear Discriminant Analysis (Table **5**)  Class prediction gene sets, for result in Tables 3 , 4 and 5

Genes (48): ABCB6, AK2, AK4, BNIP3, CFAP96, CIART, CLEC2D, CSKMT, CSNK2A2, DUSP3, DYM, EDARADD, EFCAB3, EGLN3, EPOP, FABP5, FBN2, FCN1, FUS, GCNT2, GEN1, GPI, HDHD5, HK2, ID1, IGFBP2, MGARP, MTFP1, NDRG1, ODAD3, PFKFB3, PFKP, PPP1R3G, PRDX4, RAB7B, RIN1, RPS29, S100A6, SAP30, SDK2, SLC2A1, SLC46A2, SOWAHC, TNFRSF11A, TTC39C, USP50, WDR54, WDR86
Column: 12920_2015_97_MOESM5_ESM.xls-AD-LDR-Unnamed_8
Caption: the rate of exposure, with 90 % accuracy using Diagonal Linear Discriminant Analysis (Table **5**)  Class prediction gene sets, for result in Tables 3 , 4 and 5

Genes (121): ABLIM2, ABTB2, ACER2, ACTA2, AEN, AFF3, AGRN, ANKRA2, APOBEC3H, ASCC3, BAX, BBC3, BTG3, C3orf52, CCL27, CCNG1, CD160, CD70, CDC50A, CDKN1A, CEP170B, CORO2B, CXADR, DCP1B, DDB2, DHDH, DRAM1, E2F5, E2F7, EFNB1, FAS, FBXO22, FCRL2, FDXR, FHL2, FOSL1, FXYD2, GADD45A, GDF15, GLS2, GRB14, H4C4, H4C6, HRK, IER5, KCNN4, KLLN, LAMC3, LARGE1, LIG1, LPIN3, LRRC17, MAMDC4, MDM2, MGAT3, MSMP, MYC, MYO1A, MZB1, NDUFAF8, NRG2, NTN1, NTPCR, NUDT15, NUDT8, OR52N4, OSBPL10, P2RY2, PACSIN3, PANK1, PAPLN, PAPPA, PCNA, PHLDA3, PHPT1, PIGR, PLK2, PLXNB2, POLH, PPM1D, PRICKLE1, PTP4A1, PTPRS, PTPRU, REV3L, RGL1, RPS27L, SCIN, SCT, SESN1, SLC4A11, SLC52A1, SLC60A1, SLC7A6, SMTN, TAC3, TANC1, TCEA3, TCF4, TIGAR, TM7SF3, TMEM52, TMPRSS7, TNFRSF10B, TNFRSF10D, TNFSF4, TNFSF8, TNFSF9, TP53I3, TPD52L1, TRIAP1, TRIM22, TYMS, TYSND1, VPREB3, VWCE, XPC, ZMAT3, ZNF391, ZNF541, ZNF79
Column: 12920_2015_97_MOESM5_ESM.xls-Dose-Unnamed_9
Caption: the rate of exposure, with 90 % accuracy using Diagonal Linear Discriminant Analysis (Table **5**)  Class prediction gene sets, for result in Tables 3 , 4 and 5

Genes (46): ACTA2, ACTB, AEN, APOBEC3H, ASCC3, B2M, BAX, BBC3, BTG3, CCNG1, CD70, CDKN1A, DDB2, DRAM1, F5, FAS, FDXR, GADD45A, GAPDH, HMBS, IPO8, LIG1, LRIG1, MDM2, MYC, PAPPA, PHLDA3, PHPT1, POLH, POLQ, PPIA, PPM1D, RAB7B, RPLP0, RPS27L, SESN1, SLC4A11, TBP, TNFRSF10B, TNFSF8, TNFSF9, TRIAP1, UBC, XPC, YWHAZ, ZMAT3
Column: 12920_2015_97_MOESM1_ESM.xls-Sheet1-Additional_file_1_List_of_genes_and_corresponding_assays_on_custom_designed_low_density_array_for_qPCR
Caption: for selected genes. The 48 genes and corresponding assays are listed in Additional file **1**  Custom low density array design for qRT-PCR

Genes (35): ACTA2, AEN, APOBEC3H, ASCC3, BAX, BBC3, BTG3, CCNG1, CD70, CDKN1A, DDB2, DRAM1, F5, FAS, FDXR, GADD45A, GAPDH, LIG1, MDM2, MYC, PHLDA3, PHPT1, POLH, POLQ, PPM1D, RAB7B, RPS27L, SESN1, SLC4A11, TNFRSF10B, TNFSF8, TNFSF9, TRIAP1, XPC, ZMAT3
Column: 12920_2015_97_MOESM4_ESM.xls-Sheet1-Additional_file_4_Validation_of_results_of_microarray_by_qPCR_for_all_doses; 12920_2015_97_MOESM4_ESM.xls-Sheet1-Unnamed_15
Caption: by qRT-PCR agreed well with our microarray measurements and data are shown for both **4**  qRT-PCR validation results, details of results presented in Figure 2

Genes (29): ACTA2, AEN, APOBEC3H, ASCC3, BAX, BBC3, BTG3, CCNG1, CD70, CDKN1A, DDB2, F5, FAS, FDXR, GADD45A, MDM2, PHLDA3, PHPT1, POLH, PPM1D, RAB7B, RPS27L, SESN1, TNFRSF10B, TNFSF8, TNFSF9, TRIAP1, XPC, ZMAT3
Column: 12920_2015_Article_97.pdf-12-B_cell_mediated_immunity_11

Genes (31): ACTA2, AEN, APOBEC3H, ASCC3, BAX, BBC3, BTG3, CCNG1, CD70, CDKN1A, DDB2, DRAM1, F5, FAS, FDXR, GADD45A, MDM2, PHLDA3, PHPT1, POLH, PPM1D, RAB7B, RPS27L, SESN1, SLC4A11, TNFRSF10B, TNFSF8, TNFSF9, TRIAP1, XPC, ZMAT3
Column: 12920_2015_Article_97.pdf-12-4_10E-02

Genes (270): A2M, ABHD1, ABLIM2, ACER2, ACTA2, ADAMTS1, AEN, AGAP2, AK4, ALOX5, AP1M2, APOBEC3C, APOBEC3F, APOBEC3H, APOC2, ARHGAP20, ARHGEF3, ARMC9, ARSG, ASCC3, AURKB, B3GNT4, BAX, BBC3, BEND4, BEST4, BLOC1S2, C15orf62, C1QTNF12, CACNA2D4, CADM1, CAV1, CCDC170, CCNG1, CCT6B, CD160, CD1D, CD276, CD70, CDC50A, CDKN1A, CDNF, CEACAM20, CEP170B, CFAP45, CFAP92, CHI3L2, COL4A4, COL9A2, CORO2B, CPXM2, CRIP2, CRIP3, CSHL1, CXCR5, CYP1A1, CYP4F3, CYTL1, DCP1B, DDB2, DHDH, DIO2, DMRTC1, E2F7, EBI3, EFCAB10, EI24, EMID1, EMP2, ENO1, ENOX1, ERMN, F5, FABP5, FAS, FBXO22, FBXO43, FCAMR, FCRL2, FDXR, FHL2, FOLR3, FSCN1, FXYD7, GADD45A, GAL3ST1, GDF15, GH1, GHRL, GLIS2, GLYCTK, GNAT2, GNG4, GPER1, GPR146, GPR68, GRIN3B, GRM2, HHAT, HHIPL1, HILPDA, HRK, HTRA1, ID1, IDO2, IER5, IL12RB2, IL40, IQCE, KCNN4, KHDRBS2, KIRREL3, KISS1R, KLHDC9, KREMEN2, LAMC3, LARGE1, LEP, LIG1, LMNA, LPCAT4, LPL, LPO, LRRC17, LYRM9, M1AP, MAJIN, MAP4K4, MDM2, METRN, MGAT3, MGP, MTARC1, MYBPH, MYC, MZB1, NAPSA, NCAM1, NCCRP1, NCR3, NDUFAF8, NEIL1, NEK10, NPC1L1, NT5DC2, NTN1, NTPCR, NUDT15, NUDT8, NUP62CL, OBSCN, ODAD3, OR52N4, ORM1, ORM2, OSBPL10, OSCP1, P3H2, P4HA1, PACSIN1, PAPPA, PCBP3, PCDH1, PCDH10, PCNA, PFKP, PHF7, PHLDA3, PHPT1, PIF1, PIGR, PLEKHG7, PLIN1, PLIN4, PLIN5, PLK2, PM20D1, POLH, POLR2E, PPEF1, PPFIA4, PPM1D, PRICKLE1, PRKAB1, PRUNE2, PTGDS, PTPRU, QRICH2, RBM3, RGL1, RHCE, RHOBTB2, RHPN1, RHPN2, RPS27L, RSPH4A, S100A4, S1PR3, S1PR5, SCD, SCIN, SDK2, SELENOP, SEMA5B, SIGLEC10, SLC16A1, SLC16A10, SLC17A9, SLC4A11, SLC52A1, SLC60A1, SLC7A6, SRA1, SRD5A3, STAG3, STBD1, SYCP3, TAC3, TBC1D32, TCP10L, THAP3, TIGAR, TM7SF3, TMEM119, TMEM52, TMEM63A, TMEM8B, TMIE, TMPRSS6, TMPRSS7, TNFAIP2, TNFAIP6, TNFRSF10B, TNFRSF11A, TNFSF4, TNFSF8, TNFSF9, TNNT3, TNS2, TP53I3, TP53INP1, TPD52, TREM2, TREML1, TRIAP1, TRIB3, TRIM15, TRIM22, TRIM38, TSNAXIP1, TYMS, UBD, UTS2, VPREB3, VWCE, WDR91, WFIKKN2, WNK2, WNT10A, WNT6, XCL1, XPC, ZC3H12C, ZMAT3, ZNF208, ZNF337, ZNF391, ZNF513, ZNF541, ZNF79
Column: 12920_2015_97_MOESM2_ESM.xls-LDR_4_45Gy-Unnamed_5
Caption: LDR 4.45 Gy exposure and 565 genes changed after acute 4.45 Gy exposures at **2**  Differential gene expression results, details of Table 1

Genes (173): A2M, ABHD1, ACER2, ACOT7, ACTA2, ADAMTS1, AEN, AGPAT5, ALOX15, ANKRD31, APOBEC3C, APOBEC3F, APOBEC3H, ASCC3, BAX, BBC3, BCL11A, BEND4, BNIP3, BTG3, C1QTNF1, CCL27, CCNG1, CCT6B, CD160, CD70, CDC50A, CDKN1A, CDNF, CEP170B, CHI3L2, CIART, COL9A2, CORO2B, CPNE5, CXADR, CXCR5, DAGLA, DCP1B, DDB2, DHDH, DIPK1B, E2F7, EFCAB3, EGLN3, EPHX4, FA2H, FAM110C, FBXO22, FCRL2, FDXR, FGF11, FHL2, FLVCR2, FUZ, FXYD2, GADD45A, GAL3ST1, GHRL, GLS2, GNAT2, GOT1L1, GPER1, GPR146, GRIN3B, GRM2, GZMM, H1-1, H1-6, HAS1, HHAT, HILPDA, HRK, ID1, IDO1, IER5, IL12RB2, ISG20, ITLN2, JAM2, KANK2, KCNN4, KIRREL3, KISS1R, KLLN, LAMC3, LEKR1, LEP, LGALS2, LIG1, LIM2, LRRC32, MAMDC4, MDM2, MGAT3, MGAT5B, MIA, MTFP1, MYC, MZB1, NAPSA, NDUFAF8, NEIL1, NOL3, NSG2, NTN1, NTPCR, NUDT8, ODAD3, OR52N4, OSCP1, P3H2, PACSIN1, PANK1, PAPPA, PCDH1, PCNA, PFKP, PHLDA3, PHPT1, POLH, PPFIA4, PRICKLE1, PROC, PTGDS, PTPRS, RAB7B, RHOBTB2, RHPN2, RNF207, RPS27L, S1PR5, SCHIP1, SCIN, SCNN1A, SCT, SDK2, SEMA5B, SESN1, SETBP1, SIT1, SLC4A11, SLC52A1, SLC60A1, SLC7A6, SLCO4A1, SMTN, TANC1, TBC1D9, TCL1A, TIGAR, TM7SF3, TMEM52, TMPRSS7, TNFRSF10D, TNFSF4, TNFSF8, TNFSF9, TPD52, TREM2, TREML1, TRIAP1, TRIM15, TRIM22, VPREB1, VWCE, WDR86, WNT10A, XPC, ZMAT3, ZNF337, ZNF391, ZNF541
Column: 12920_2015_97_MOESM2_ESM.xls-LDR_2_23Gy-Unnamed_5
Caption: LDR 4.45 Gy exposure and 565 genes changed after acute 4.45 Gy exposures at **2**  Differential gene expression results, details of Table 1

Genes (61): AACS, ACER2, ACTA2, AEN, AK4, APOBEC3H, ASCC3, B3GNT4, BAX, CD70, CDC50A, CDH2, CYP1A1, DAGLA, DDB2, EFCAB3, FDXR, GADD45A, GALNT14, GDF15, GJA3, GLS2, GPER1, GPR146, GRIN3B, GUCY1B1, KANK2, KISS1R, KLLN, LAD1, LEP, LMX1B, MAMDC4, MARCO, MCOLN3, MYH11, NUPR1, OR52N4, PAK3, PAPPA, PCNA, PFKP, PHLDA3, PHPT1, POLH, PPFIA4, PROC, RAB7B, RPS27L, SLC60A1, TNFRSF10B, TNFSF4, TNFSF8, TRIAP1, TRIM22, VPREB1, VWCE, XPC, ZMAT3, ZNF391, ZNF79
Column: 12920_2015_97_MOESM2_ESM.xls-LDR_0_56Gy-Unnamed_5
Caption: LDR 4.45 Gy exposure and 565 genes changed after acute 4.45 Gy exposures at **2**  Differential gene expression results, details of Table 1

Genes (455): ABCA1, ABCB4, ABLIM2, ABLIM3, ABTB2, ACER2, ACTA2, ADA, ADAMTS1, ADAMTS17, ADGRE2, ADGRE3, ADGRG1, ADORA2B, AEN, AFF3, AGAP2, AGPAT4, AGRN, AKAP19, AKR1C4, ALOX15B, ALOX5, ANGPT1, ANKRA2, ANKRD31, ANXA3, AP1M2, APH1B, APOBEC3B, APOBEC3C, APOBEC3F, APOBEC3H, ARG2, ASCC3, ASF1B, ATF3, BASP1, BAX, BBC3, BCL11A, BEND4, BFSP1, BLK, BLOC1S2, BMX, BNC2, BSPRY, BTG3, BTNL8, C12orf42, C3orf52, CAPN5, CAV1, CBX2, CCDC102A, CCDC13, CCDC170, CCL27, CCL4, CCL7, CCNG1, CCRL2, CD160, CD19, CD22, CD244, CD300LF, CD70, CD79B, CDC42EP2, CDC50A, CDCA2, CDCA7, CDKN1A, CEACAM1, CENPO, CEP170B, CFAP58, CHI3L2, CHRNA7, CLEC1B, CLIC3, CLN5, COL9A2, COLEC12, COMP, CORIN, CORO2B, CPNE5, CRIP2, CRIP3, CST7, CTNND1, CTSW, CXADR, CXCL6, CXCR3, CXCR5, CYP1A1, CYP4F3, DCP1B, DDB2, DHDH, DIPK1B, DMXL2, DNAI2, DOK7, DRAM1, E2F5, E2F7, EBI3, EFNB1, EI24, ELOVL7, EMP1, EOMES, EPB41L3, ERBB2, F11R, F8, FA2H, FAM110C, FAM53B, FANK1, FAS, FASLG, FBXO22, FCAMR, FCRL1, FCRL2, FCRLA, FDXR, FFAR2, FFAR3, FHL2, FNDC11, FOSL1, FOXD4, FPR2, FPR3, FRMD3, FUT7, FXYD2, GABRA3, GADD45A, GALNT14, GDF15, GDNF, GHRL, GJA3, GLIS1, GLIS2, GLS2, GNAQ, GNAT2, GNG4, GNLY, GPER1, GPR68, GRB14, GRIN3B, GTF2IRD1, GZMA, GZMB, GZMM, H1-6, H2AC13, H2BC12, H2BC3, H4C15, H4C4, H4C6, HAS1, HEATR9, HERC5, HHAT, HIC1, HOXA2, HPSE, HRK, HSPG2, HTRA1, IDO1, IDO2, IER5, IGLL1, IGLL5, IL12RB2, IL40, IL4I1, ITLN2, KCNG1, KCNJ15, KCNN4, KHDRBS2, KIAA0319, KIR2DL2, KIR2DL4, KIR2DL5A, KIR2DS2, KIR2DS4, KIR3DL1, KLF8, KLLN, KLRC1, KLRF1, KREMEN1, KRT23, LAD1, LAMC3, LAMP3, LARGE1, LARGE2, LDLRAD2, LGALSL, LGR6, LHFPL2, LIG1, LILRA3, LILRB5, LIM2, LIN7A, LINGO2, LIPA, LMF1, LMNA, LPCAT4, LPIN3, LRP5, LRRC17, LRRC25, LRRC3, LSMEM1, LY6E, LY6G6F, MAMDC4, MAP4K4, MATK, MBD6, MCEMP1, MDM2, MEDAG, MERTK, MGAT3, MLC1, MLH3, MLPH, MMP23B, MMRN1, MR1, MSMP, MTHFD1L, MYC, MYO1A, MZB1, NACC2, NCAM1, NCCRP1, NDUFAF8, NECTIN2, NEFL, NEIL1, NFXL1, NIBAN3, NKG7, NKX3-1, NR4A3, NRG2, NSG2, NTN1, NTPCR, NUDT15, NUDT18, NUDT8, OPRL1, OR2A1, OR52N4, ORM2, OSBPL10, OSBPL5, OSCP1, P2RX5, P2RY2, P3H2, PACSIN1, PACSIN3, PADI4, PANK1, PAPLN, PAPPA, PARD6G, PARP15, PAWR, PCDH1, PCNA, PCSK7, PCYT1B, PDE6H, PDZD4, PERP, PF4, PF4V1, PGAP1, PHLDA3, PHPT1, PIGR, PLAC8, PLAUR, PLEKHG5, PLEKHG7, PLK2, PLSCR1, POLH, POLQ, PPARG, PPEF1, PPM1D, PPP2R2B, PRICKLE1, PRKAB1, PRODH, PTGDR, PTGDS, PTGFRN, PTP4A1, PTPRF, PTPRK, PTPRS, PTPRU, PVALB, PVRIG, QPCT, RAB13, RALGPS2, RBL2, RBPJ, RCOR2, RETSAT, REV3L, RGL1, RGMA, RGS9, RHPN2, RNASE2, RNASE3, RPS27L, RTL5, RTL8B, RTP1, S1PR5, SAMD3, SCIN, SCN4B, SEC14L2, SEMA5B, SESN1, SETBP1, SGIP1, SH2D1B, SH3BGR, SIGIRR, SIGLEC10, SIGLEC5, SLC17A9, SLC22A4, SLC24A3, SLC25A15, SLC25A42, SLC4A11, SLC52A1, SLC60A1, SLC6A13, SLC6A16, SLC7A6, SLF2, SLPI, SMTN, SNCA, SOD2, SPDYE5, SPIRE2, SPON2, SPRY2, SRA1, SSPN, SSX2IP, STARD4, SULF2, SUSD2, TAC3, TANC1, TBX21, TCAIM, TCEA3, TCF4, TCL1A, TG, TGM2, THBD, THBS4, TIGAR, TLR9, TM7SF3, TMEM120B, TMEM158, TMEM236, TMEM52, TMPRSS7, TMT1A, TNFAIP6, TNFRSF10D, TNFRSF13C, TNFSF4, TNFSF8, TNFSF9, TP53I13, TP53I3, TREM1, TREML1, TRIAP1, TRIM22, TRIM32, TSPOAP1, TTYH3, TUBB1, TUBB2A, TUFT1, TVP23A, TYMS, UBE2H, VANGL1, VDR, VIPR2, VPREB3, VWCE, WNK2, WNT11, XCL1, XK, XPC, YIF1B, YPEL1, ZBP1, ZBTB16, ZBTB32, ZMAT3, ZMAT4, ZMYND12, ZNF337, ZNF391, ZNF541, ZNF79, ZNF853, ZP1
Column: 12920_2015_97_MOESM2_ESM.xls-Acute_4_45Gy-Unnamed_5
Caption: LDR 4.45 Gy exposure and 565 genes changed after acute 4.45 Gy exposures at **2**  Differential gene expression results, details of Table 1

Genes (167): ABCB4, ABTB2, ACER2, ACTA2, ADAMTS1, AEN, AGRN, APOBEC3C, APOBEC3H, ARG2, ARHGEF3, ASCC3, ATF3, BAX, BBC3, BMX, BTG3, C3orf52, CAV1, CCL27, CCNG1, CD160, CD70, CDC50A, CEP170B, CHI3L2, CORO2B, CPNE5, CXADR, CXCR5, DCP1B, DDB2, DRAM1, DYNLT5, E2F7, EBI3, EI24, FAS, FBXO22, FCRL2, FDXR, FHL2, GADD45A, GDF15, GJA3, GLS2, GNLY, GRIN3B, H1-6, HAS1, HRK, HSPG2, HTRA1, IDO2, IER5, IGF1, IL10, IL40, IL4I1, ITLN2, KANK2, KCNJ15, KCNK17, KCNN4, KIR2DL4, KLLN, KREMEN1, LAD1, LAMC3, LARGE1, LGALSL, LIF, LIG1, LILRB5, LIM2, LMNA, LRRC75A, MAMDC4, MATK, MDM2, MERTK, MGAT3, MYC, MZB1, NCAM1, NCCRP1, NDUFAF8, NEIL1, NR4A3, NRG2, NSG2, NT5DC2, NTPCR, NUDT15, NUDT8, OR52N4, OSCP1, P2RY2, PACSIN1, PAPPA, PARD6G, PCDH1, PCNA, PHLDA3, PHPT1, PLK2, POLH, PPM1D, PRICKLE1, PTGDR, PTGDS, PTP4A1, PTPRS, REG1B, REV3L, RGL1, RGS12, RHOBTB2, RHPN2, RPS27L, RTL8B, SAMD3, SDS, SEMA5B, SESN1, SH2D1B, SH3BGR, SLC22A4, SLC4A11, SLC4A3, SLC52A1, SLC60A1, SLC7A6, SLPI, SMTN, SSPN, TAC3, TANC1, TCEA3, TCF4, TCL1A, TG, THBD, TIGAR, TMEM158, TMPRSS7, TMT1A, TNFRSF10B, TNFRSF10D, TNFSF4, TNFSF8, TNFSF9, TRIAP1, TRIM22, VIPR2, VPREB1, VPREB3, VWCE, WNK2, WNT3, XPC, YIF1B, ZMAT3, ZNF391, ZNF541, ZNF79, ZP1
Column: 12920_2015_97_MOESM2_ESM.xls-Acute_2_23Gy-Unnamed_5
Caption: LDR 4.45 Gy exposure and 565 genes changed after acute 4.45 Gy exposures at **2**  Differential gene expression results, details of Table 1

Genes (60): ACER2, ACTA2, AEN, APOBEC3H, ASCC3, BAX, BBC3, CCNG1, CD70, CDC50A, CHI3L2, DCP1B, DDB2, DMRTC2, FBXW12, FDXR, GADD45A, GDF15, GLP2R, GLS2, HRK, IER5, KCNN4, KLLN, LAD1, LIG1, MAMDC4, MDM2, MGAT3, MZB1, NCCRP1, NR1I3, NSG2, OR52N4, OSCP1, PAPPA, PAQR5, PCNA, PHLDA3, PHPT1, PLK2, POLH, POU2AF3, RAC3, RHOBTB2, RPS27L, STARD4, TIGAR, TNFRSF10B, TNFRSF10D, TNFSF4, TNFSF8, TNFSF9, TRIAP1, TRIM22, VPREB1, XPC, ZMAT3, ZNF79, ZP1
Column: 12920_2015_97_MOESM2_ESM.xls-Acute_0_56Gy-Unnamed_5
Caption: LDR 4.45 Gy exposure and 565 genes changed after acute 4.45 Gy exposures at **2**  Differential gene expression results, details of Table 1

Genes (180): A2M, ABCB4, ACRBP, ACVRL1, ADORA2B, AIG1, AK2, AK4, AKR7L, ALDOC, ANGEL2, ANKRD37, APOM, ARMC9, ARSG, ATP1B1, ATXN1L, B3GNT4, BMP2K, BNIP3, C15orf62, C1orf159, C1orf21, C3orf52, CCT6B, CD19, CD276, CD300E, CDC25B, CDNF, CENPU, CEP126, CFAP92, CFD, CFHR3, CIART, CLEC1B, CLMN, COL19A1, COLEC12, CPLANE1, CSNK2A2, CTSZ, CXCR3, DDIAS, DEPDC1B, DLK2, DPCD, DPPA4, EDARADD, EGLN1, EMP2, ENO1, EPB41L3, EPS8, ERMN, EVI2A, FBLL1, FBLN5, FCER2, FGF11, FN1, FOLR3, GAPDH, GCSAM, GEN1, GFOD1, GHRL, GLYCTK, GPLD1, GRM2, H2BC17, H2BC9, H3C10, H3C2, HACD4, HDAC9, HEATR9, HILPDA, HK2, HKDC1, HRK, HSF5, ID1, IGFBP2, IQCE, ITGAD, KCNG1, KIF15, KIF5C, KIF9, KIR2DL4, LDHA, LEPR, LGALSL, LRRC32, LSMEM1, MAP3K7CL, MAS1L, METAP1D, METTL1, MGP, MID2, MIF, MLH3, MSANTD3-TMEFF1, MTARC1, MUC2, MYO1A, NAGLU, NCMAP, NDRG1, NECTIN4, NPC1L1, ODAD3, OR10G8, OR2A1, OR8U1, OSCP1, P4HA1, PCYT1A, PDE1B, PFKP, PGAM1, PGK1, PLAC8, PLAGL1, PLIN5, POLR1B, PPEF1, PPFIA4, PPM1J, PRR22, QPCT, QRICH2, RAB7B, RASL10A, RBM3, RIBC1, RIN1, RNASE4, RPS29, RSAD2, RUMY4, S100A1, SDCCAG8, SDK2, SELENOP, SH2D1B, SH3BGR, SHISA2, SLC44A1, SLC6A8, SNX21, SPINK2, SSPN, STAG3, STYXL1, SULF2, SYCE2, SYN1, TAC3, TBC1D32, TCEA3, TCL1A, TCP10L, THAP3, TMEM45A, TNNT1, TRPM6, UQCC5, USP50, VCAN, VLDLR, WDR86, ZFYVE9, ZNF284, ZNF404, ZNF544, ZNF99
Column: 12920_2015_97_MOESM2_ESM.xls-LDR_vs_Acute_4_45Gy-Unnamed_5
Caption: LDR 4.45 Gy exposure and 565 genes changed after acute 4.45 Gy exposures at **2**  Differential gene expression results, details of Table 1

Paper: PMC4472181
